Paper: PMC11638168
Gene lists read by software from the paper's tables and supplementary files (Rummagene). Names were converted to human gene symbols, whatever the organism studied; row order is not kept.

Column: Table1.docx-0-Genes
Genes (20): TNFRSF13B, KCNQ1, SCN5A, DPF2, ATP1A3, IRF2BPL, APOE, PTEN, SLC2A1, EIF3F, ZMYND11, BBS7, CHD2, PALB2, NF1, BRCA2, KCNQ2, AIRE, DEAF1, KDM5C
